Source: Rummagene, which extracts columns of genes from supplementary tables. Genes are given as human symbols even where the study used another organism, and not in the table's order.

Genes (49): ACLY ACTB ADAM12 ADGRA2 ALDH18A1 ANK2 APBB1 ARHGAP44 BBX BCAS1 CD48 CIP2A CLCN2 CNN2 CRABP2 CS CSDC2 DACT1 DENND10 DNAJC10 DTNBP1 DUSP1 EEF1A2 EIF2AK4 GAPDH HNRNPM IMPACT ITGB7 LAMB1 LCK LEF1 LETMD1 MARK1 MBOAT2 MPPED2 MSLN MYL2 PADI6 PDLIM1 PHF14 PJA2 RBM23 RCBTB1 RNF213 SEC61A1 SF3B5 SNX4 THY1 TUBA1B
Column: srep06546-s2.xls-Table_S9-Unnamed_2
Caption: Supplementary InformationDataset 1

Genes (66): ACLY ADAM12 ADAMTS13 ADGRA2 ALDH18A1 ANK2 APBB1 ARHGAP44 ARHGEF19 BBS7 BBX CD48 CNN2 CRABP2 CS CSDC2 DACT1 DENND10 DNAJC10 DTNBP1 DUSP1 EEF1A2 EEF1AKMT3 EFNA4 EIF2AK4 F8 FOXD3 GCK HAUS1 HNRNPM IMPACT ITGB7 LAMB1 LCK LEF1 LETMD1 MARK1 MBOAT2 MPPED2 MSLN MYL2 NAA38 NIBAN3 OLFML2A PADI6 PAK6 PCK2 PDLIM1 PDLIM4 PHF14 PJA2 RBM23 RCBTB1 RNF213 SEC61A1 SF3B5 SLC35B3 SNX22 SNX4 THRSP THY1 TMEM17 TUBA1B ZFP2 ZNF132 ZRANB3
Column: srep06546-s2.xls-Table_S16-Unnamed_2
Caption: Supplementary InformationDataset 1

Paper: PMC4194443
